Source: Rummagene, which extracts columns of genes from supplementary tables. Genes are given as human symbols even where the study used another organism, and not in the table's order.

Genes (6): GFAP, IL17A, TLR4, CD163, TLR2, GAPDH
Column: biomolecules-15-01136.nxml-Table_1-Unnamed_0

Paper: PMC12384214
